Paper: PMC11675594
Gene lists read by software from the paper's tables and supplementary files (Rummagene). Names were converted to human gene symbols, whatever the organism studied; row order is not kept.

Column: genes-15-01637.nxml-Table_1-Gene
Genes (12): CCSER1 ERCC6 GPRIN3 JAK2 KCNIP4 LIN7B NME1 PLCL1 TBC1D32 VEGFD WT1 WWP1
